Paper: PMC3236823
Source: Rummagene, which extracts columns of genes from supplementary tables. Genes are given as human symbols even where the study used another organism, and not in the table's order.

Column: 239_2011_9469_MOESM3_ESM.xls-Profiles-Unnamed_0
Caption: Supplementary material 3. Presence/Absence plot of all TOR pathway components in all 64 eukaryotic genomes (XLS 41 kb)
Genes (19): PTEN FKBP1A STK11 NF1 DDIT4 IARS1 NDRG1 PDPK1 TSC2 PLD1 VHL MAP4K3 EIF4EBP1 AKT1S1 INSR TSC1 RB1CC1 HERC1 MLST8
